Paper: PMC6895001
Gene lists read by software from the paper's tables and supplementary files (Rummagene). Names were converted to human gene symbols, whatever the organism studied; row order is not kept.

Column: WJCO-10-358.nxml--Gene
Caption: Germline mutations were detected in **2**  Details of epithelial ovarian cancer patients with germline mutationsProtein changeBRCA1BRCA2MLH1MSH2CDH1RAD51CATM
Genes (7): ATM, BRCA1, BRCA2, CDH1, MLH1, MSH2, RAD51C
